Gene lists read by software from the paper's tables and supplementary files (Rummagene). Names were converted to human gene symbols, whatever the organism studied; row order is not kept.

Genes (14): HCAR3, TREM2, APOE, IFNB1, MED24, CSF3, TAF1C, C2, IDO1, DNAAF1, SNRPC, HCAR2, BCL2A1, CCL20
Column: 13075_2021_2580_MOESM1_ESM.docx-1-ENSEMBL_gene_ID; 13075_2021_2580_MOESM1_ESM.docx-1-gene_name
Caption: A detailed version of this section is provided in the Additional file **1**  Additional file 1

Genes (19): FXR1, UGT2B17, IRX2, POU6F2, BOLA3, HLA-G, ERBB4, KCNJ15, ASPNAT, THEM6, ADGRB1, MYCBPAP, DLL1, LDHC, TNNT1, TNNI3, FBRSL1, NOM1, DOC2A
Column: 13075_2021_2580_MOESM1_ESM.docx-4-nearest_gene
Caption: A detailed version of this section is provided in the Additional file **1**  Additional file 1

Paper: PMC8317351
